Paper: PMC6937963 (part 1 of 2)
Gene lists read by software from the paper's tables and supplementary files (Rummagene). Names were converted to human gene symbols, whatever the organism studied; row order is not kept.

Column: 12864_2019_6384_MOESM7_ESM.xlsx-modulesComposition-gene_name
Caption: was enriched with 3 genes associated with the “Estrogen signaling pathway” (See Additional file **7**)  Additional file 7. List of the KEGG pathways significantly associated with WGCNA’s modules detected using blood DEG
Genes (1130): RSF1 RTN4IP1 BDH1 TBC1D20 THBD TMEM131 CDC42SE1 PHF12 SLC25A17 RAD23A USP22 TP53INP1 HYAL3 STAR MESD RFX5 LDHA RAD54L2 SP4 MRPL42 EPAS1 DHX30 CRELD2 TOMM22 SESN2 NOM1 DHCR24 ACADL LIMS2 BDH2 GID8 AK8 SDR42E2 RNF10 UGDH IMMT PPM1A HPRT1 THAP7 GORAB SBNO2 NDST2 ASXL2 UBE2E3 CDK6 QSER1 C1QL1 NOP53 THAP4 FBXL15 FKBP3 CETN2 FKBP8 C1orf174 OSBP2 MOB3A GRHL3 SCARF2 RAD23B SP2 SCAF8 AGMAT RARS2 DDX5 UBALD1 CCR4 CHRNB2 MFSD1 CHST2 PGD ANK1 MGAT2 PFN2 FBXO42 AKAP7 ACTL6A ATG9A CHORDC1 TCTN3 FDFT1 ART4 PPIG FBXO48 ZNF438 SGF29 CDH1 GCNT4 GLDC SCP2 RBM12 TRIM47 NCOA5 KLHL12 CNOT9 RPS6KA5 ZBTB44 C6orf89 TMEM223 JMJD4 SKIC2 SNX14 MT4 HERC3 MRPL2 DOT1L MPHOSPH8 MIER2 MTAP SAP130 RAB29 GPBP1 RBM12B LDB1 CACTIN XPNPEP3 HDDC2 VPS72 DRG2 ANKRD52 MBNL1 USP45 PEX13 PPP1R3E HEMK2 RPSA ZBTB7A LRRC14 RAI2 TIMELESS AMPD3 UHRF2 CAB39L CCT5 HOGA1 TOB2 ADIPOR1 MATN4 UNC119B NANS MAF1 ZMYM3 OSTF1 GEMIN8 CALD1 SAP30L ENO2 BAMBI FAAP100 RFESD KIAA1191 CMPK2 KCTD18 TAF1D P2RY1 PRELID1 DYNC1H1 SIN3B CADM3 VPS45 WNK4 TAPBP ANKRD2 SPATA2L CPS1 FAM124B TMBIM1 HIP1R INSIG1 FUCA1 GALE WHR1 USPL1 PPP2R2D GJC1 RPLP0 DBNDD1 TMEM167A LPAR6 PFKP NUDT16L1 SLC16A3 THRA MMAA UBN2 PLXND1 SNRNP48 CPQ TMEM128 ANKRD9 PNPLA7 WBP1L UFL1 CLIP1 ARHGAP5 CBFA2T3 WDR73 TSC22D2 ATG2B UQCRFS1 TPRG1L IRF9 TOM1L2 RNF217 DMAC2L CS ATP11C WBP1 TCTN1 NF1 CSGALNACT2 CLN8 PAN3 ASXL1 TMEM198 SKAP1 RCN2 ABCF3 MFAP3 LDAH ETFRF1 FAM234B HSPBP1 MAU2 NSDHL IDNK ARRDC2 ACO2 RIOX2 ATP5F1B RAC1 ABCC10 GNE ZBTB38 RNF213 AP3M1 NPC2 NOAZFP FTL CD200R1L ST8SIA4 GATB GNAT3 NHSL3 NEMP2 RXYLT1 DYSF LONP1 FBXL3 TUBB3 RLN1 RPLP1 NSD3 WSB1 RPS26 GPR137B MIDEAS BCAR1 VEZF1 PLVAP METTL6 GMEB2 INIP EXOSC9 RBM5 CDK20 ST6GALNAC4 PHOSPHO1 MTRF1 OASL EIF2AK3 METTL8 TNN RPL9 HIPK3 HSPA2 TUBB PUS7 SLC26A6 MMUT TIMM23 TRANK1 IGSF9 COMT PTPN9 YTHDF2 VIL1 PHETA2 TRAPPC2L HNRNPA1 TIMM13 PROM1 PDCD7 CCDC93 TNPO2 AP4S1 SMG6 RUNDC3A FANCD2 VPS54 RACK1 ARL1 MTF2 CNNM4 ALDH5A1 ZDHHC7 SUOX DGCR6 SPATA7 TSN SLC11A2 RAD51AP1 LRRC3C NUF2 SLC19A2 LIN54 TRAPPC13 RAB27A SUSD6 NFKB1 KANSL2 SLC30A1 MISO1 MOCS1 CCND3 HS6ST1 NQO1 HIRA ERGIC1 MCRIP1 MYLK3 G6PC1 MKNK2 INO80B SIRT7 SATB1 KAT7 PCYOX1L SOCS6 RAMAC BAZ2A ALG12 NSRP1 MRGBP CHCHD6 URM1 LCMT2 GPD2 COQ10A PLOD1 EPN3 FOXO4 PRODH HIKESHI ATF6 CCT4 PSMD3 OPTN KCNJ15 NHEJ1 ZFPM1 RFC1 RHBDD1 TSLIG3B PEX5 DYRK3 POLR2J ZNF628 SEC11C GCAT CD93 CLASP1 CTSK FNBP4 XRCC5 SDF2 PDE8A FASN RASD2 SPSB3 PPP3CC EPB41 DNAJB12 CBX5 AKR1B1 ALAS2 ZNF687 MAFF RPS28 NDUFB9 KIDINS220 COL9A3 UVRAG CCDC174 DNAAF2 PEX16 TRNT1 ABCD3 SCAMP3 THOC1 MOB2 TEF ZFYVE27 NCMAP MARVELD1 MRPL53 SLC22A23 ACTR5 PTCHD3 POLH PBX1 LAMB2 TMUB1 TGFBRAP1 OXNAD1 B3GLCT LACTB PTPMT1 ZFYVE26 NAP1L1 TMC6 CIB1 ETV6 CD3E SNN H2AZ2 DBF4 HBM BLMH CDKN1A EXOSC10 KLC1 CGNL1 CDC123 DCTN1 SPATS2 DNAJB2 BLOC1S5 PICALM UBAC2 MRPL48 PNLDC1 RAB5B SNRNP70 DHPS SENP8 SECISBP2 DECR1 SLC20A1 WIPF2 HMOX1 CHD1L CD3D LRRC57 PDZD8 NDUFC2 CCNC CUEDC2 NELFB ARL3 PRPF40A FXYD6 LRRC47 DIS3 CEP131 STON2 MMS19 CRY1 ELP2 ATL1 RBM8A HSP90AA1 UBAP2L CHRNB4 MOV10 DLG1 DDRGK1 FBXO15 ILF3 TCEANC CHCHD7 B4GALT2 OTUD4 PSMG3 D2HGDH ACSF3 SMARCD2 TUBGCP3 NCOA4 MGAT4B SLC3A2 NPM1 MIPEP PLEKHF2 TRAF6 NUBP1 PPIF CFI CAPN15 PIK3C2A RALGPS1 PHF21A PARP4 POM121 AAK1 ADNP2 SYTL2 CACUL1 AADACL2 BDKRB1 MTOR TAGLN KDM7A FERRY3 YES1 SLC17A9 BIVM H4C4 AP2M1 PRUNE1 CCNG1 WDTC1 HEPH PPP1R15B AKAP17A H1-10 MPDZ SNAPC3 SRP9 NMD3 HAND2 MGRN1 CTDNEP1 AHCYL1 PDRG1 IQCB1 MRPL24 SLC3A1 COQ3 PPWD1 MARS2 ATXN7L3 TRAF2 NEMP1 PYGO1 ZHX1 HK2 BRD2 ATP1B3 MTRFR WDR6 PPARA BTBD6 REL NAGA TEPSIN PABPC1 WDR81 TRPM7 PSMF1 IL33R ZZEF1 PABIR2 TALDO1 IQSEC1 FASTKD3 KIF24 STK11 ZBTB49 ERICH1 STN1 TNK2 CETP YBX3 GPATCH8 PNRC1 RTN4RL2 KLHL7 KCNN2 CFAP251 SQLE SGCB DDX51 SMARCAL1 MTMR3 MINDY1 CCDC126 OVCH2 OGDH CDC34 ZBTB48 NPAT SPICE1 MORN4 SH3D19 DNPEP PRKAB1 HEBP1 TMEM127 WLS IHH ATP5ME GABARAPL1 GTF3C2 IP6K1 TPT1 MAP3K19 MOGS SPATA20 NMRK1 CYP51A1 USP36 ARMC2 EIPR1 LRR1 UBQLN4 SUPT5H SPPL2A ESRP2 RCHY1 CD55 MARCHF2 SURF4 AQR HELZ2 FOXG1 PACSIN2 SLC4A1 RPL28 TUBGCP2 HDIP1 NECAB2 TRAM1 HSPA8 TAB2 ITFG2 EXOC2 CCT8 IFT74 JUND CYFIP1 PFKFB4 NAA30 GOLT1B TFRC TNRC6C NHERF2 RRS1 ZDHHC9 NATD1 NFKBIA GRK2 PPP1R21 TEX9 TDRD3 SCOC FSTL3 CREB1 RPS4X HDC ARMH3 LRRC45 CLK4 DTL DHRS7 ARMC6 CACYBP PIBF1 SNX17 ADGRA3 FURIN IPO4 NDUFS8 UBE2S PUS10 SEC61A2 RERE SLC39A1 UBE2H TMEM126A TTC31 DCUN1D4 SETDB1 MTX2 POP4 KAT8 DAGLA SHPK NFU1 ANKMY2 PREPL MRPS15 FRG1 DNAJC10 TUBE1 XK PTEN STAT2 TMBIM6 TFEB TRIM23 SPHK1 UTP3 C2CD2L PATL1 EIF5 VOPP1 BCORL1 PIK3R2 ABHD17A CARMIL2 UROD PPA2 PGLS WDR25 PAAF1 UBE4B IRAK4 NLGN2 MSH3 CSTF3 ECSIT COG8 GTPBP2 STAT5B ING4 F2RL2 ZDHHC8 MTRES1 EIF2S3B H1-0 ARL9 SNRNP200 CDA PRC1 MCL1 WIPI1 CWF19L2 UBXN4 RAB40C PAICS MLLT6 SNRPC CASC3 PGAM1 SLMAP EXOC1 MRPL21 POLL BSG MRPL34 NPRL2 EEF2 PPRC1 NFKBIB ALS2CL UBTF TPI1 POLR2M BACE1 HAS3 TBL1X SAMSN1 FNTB PRR5L DYNC1I2 IKZF4 HDHD3 ACAD10 COMMD1 ZNF148 VPS26B CDC6 DPY19L4 UHMK1 USP40 CYP4V2 MTMR1 QTGAL ATG101 R3HDM4 CREB3 DCAF5 GUSB NRDE2 EDC3 UBTD1 TBC1D22B THOP1 MED16 MAP3K3 RHBDF2 CSF2RB TMEM52B CCDC97 RNF19B MTMR4 BCL2L1 GALK2 ABCC3 DECR2 AFG1L PGM2L1 GNG5 BZW2 ARFIP1 MRPL33 FAM171A1 TKT FASTK SPECC1L ZNF512 KDM2A NAIF1 CYB5R2 TARS2 SPTB AGL FUBP3 SCAPER ESAM MXD1 VHL PAG1 MARK1 NDUFV3 ESYT2 ATXN2 ADGRA2 SMPD1 BABAM2 FYCO1 NARF DOCK10 CASP8 MRPL57 CTDSP1 SLC33A1 RPA1 N4BP3 CEP250 TCF25 FLOT2 RPL23A VDAC1 LGMN CHGB COPG2 XBP1 CCDC28B EIF4EBP1 CDCP2 RRP1B ACSL1 BNIP3 LYPLA1 FKBP4 MED13 LRP12 TRAF4 YARS2 TIAM2 COG6 ZDBF2 F8A3 TMEM94 NSMAF ZNF622 PHKA2 MON2 POLR3B PEAK1 TFAM MTX3 NLK DSCAML1 PTK7 RPLP2 CHADL COA8 KLHL41 GOLGA7 CCDC88A TSPOAP1 RPS19 TTF1 SLC27A3 IBTK PGM2 BLZF1 STK35 INTS15 ADD2 SLC38A1 KNL1 PIP5K1A EP300 FAM162A SP1 CCDC77 BLK ADCY9 PSD SLC25A39 PTPN23 CEP63 UBE2O TMEM183A MED28 CCDC82 SMPD4 DHX40 AHSA1 TAB1 TBC1D25 TDP1 CTH PPP1R26 ERO1A ATP6AP1 METTL14 ATM CD247 CTCF MCAM PMM2 GATAD2B RBM45 ENTR1 TCP1 PATL2 WDR24 TMLHE ITGB4 TCP11L1 MED30 TMEM53 NUP155 ACBD5 SLC36A1 CAMKMT KRIT1 SLC25A16 FAHD1 AMDHD2 ZBTB14 FBXL8 TBC1D16 SUDS3 CDK12 PIM1 ZFAT AGBL2 RAB39B SCAP LLGL2 HMGB1 MCCC1 RBM4B SBF1 MRI1 WDR12 NIPSNAP2 CCNT1 MRPS31 RPL17 ZBTB34 ADRB1 SIK3 SUV39H2 NRBP1 TYSND1 SLC25A14 SELENOK SLC25A44 SMIM19 GNB1 AASDHPPT OFD1 IDS NOL10 ADCY7 SHC1 ARPP19 DNAJA2 CLTB FBXO33 SANBR COPS7B IFT22 RCC1 DDX24 SPTAN1 SYTL3 TCP11L2 TMEM184A BORCS6 RSRC2 IFI6 CEP89 SSBP3 PHOSPHO2 SSU72 PARS2 SERBP1 ULK1 KIF4A MTHFSD RAB42 HDGF STRIP1 DTX2 KCTD20 MLXIP AKR1B10 LIG4 AGPAT2 PANK4 PPP3CB MIER3 RAPGEF6 USF1 MON1A DNM2 COXFA4L3 NYX KLHL40 TOGARAM1 ESPL1 CERS2 FH RPS17 RUFY3 ASB6 RILP EXOSC5 THOC7 C1GALT1 CHPF ACYP1 C1orf159 SLC7A4 ANKRD40 CPN2 ABCC1 RBMS2 REEP5 ZNF451 PI4KB SELENOW DESI1 BUD13 PAN2 E2F1 LARP1 TXNRD1 SOX6 MITD1 ACVR1B ADAR AP5Z1 NUDCD1 MAP1S TSPAN12 DAPP1 DDX23 ASB16 MDM2 CDS2 DEF8 SDAD1 TAF5L RNF146 AHI1 ZRSR2 NLRC5 LYST RSAD2 HPGDS QRSL1 PAK4 MKS1 KPNA6 RANGAP1 ENPP4 ARNT SNX21 ZFX RAD21 SIK2 GOT1 VPS37C PIM3 UBE2V1 ANKRD46 ZFYVE1 ALKBH4 NME3 SRF NDUFB7 NGLY1 RANBP10 SLC25A20 UCK1 GLA TADA3 ZNF513 AAR2 EIF1 STEAP3 ZNF516 RNF41 PAPPA ASB8 GNA11 ODF2 CRLS1 CDIP1 CISH GTF3C3 CDK9 PPP1CA GFPT1 OIP5 MAP3K20 PLPP5 ALDH7A1 ABCB6 EEFSEC OTUD5 GLG1

Column: 12864_2019_6384_MOESM2_ESM.xlsx-hypt_1653genes-gene_name
Caption: in at least one of the four tissues considered, and represents 66% of the **2**  Additional file 2. List of the genes uniquely expressed in each tissue
Genes (886): SHISAL1 CFAP96 CNTNAP4 SPARCL1 SLC35F4 FAM81B GBX2 SLC38A11 GPR26 ARMH4 CSDC2 BEST3 SPAG6 KRT222 TH OBSCN CNTNAP2 SOX1 SLCO1C1 B3GAT1 CHRNA4 CAMK2A DISP2 DPP6 GPR158 FNDC9 SYNPR PI15 HAPLN4 WHRN R3HDML PROCA1 RYR3 CACNG7 HTR3A UTS2B SLC30A2 KLHL35 NR5A1 CPLX3 COL9A1 CNTN6 AVPR1A LYPD6 PKP3 LRRN2 PAX7 ZIC1 GPR61 SH2D4B DLX1 PGCKA1 CFAP77 GPR6 NKX2-8 CRYBB1 SPTBN2 AQP5 OTOG TRPM3 PMCH DRC12 CIMIP1 SYT13 GIP EPHA6 SYN3 SGIP1 NPSR1 ASZ1 RHOV LHX9 MRAP2 MOV10L1 RPRML NPPC ABCA4 DNAI4 RLBP1 SLC1A3 TAFA4 GRM5 NMUR1 OPN4 POU6F2 BARHL2 SOX10 GPA33 CNDP1 MYOM2 OPRD1 TMPRSS9 PLLP GRM2 CSRP3 HOATZ CLDN9 INSC SEMA3E ACOT12 ROBO1 CTXN2 BEGAIN ZIC2 KCNH7 KCNIP4 SCN11A WNT10A CAVIN4 LRRC55 NINJ2 ST18 MC4R TMEM178A CDH18 MAST1 DAZL GRM1 FUT9 NWD2 KCNC4 COL25A1 NMU SOX2 MAGIX TAFA1 NKX2-4 NPW NRSN2 FAIM2 GLRA2 SIX6 SNPH TMEM88 WSCD2 TMEM106C GDF5 POU1F1 VAX1 NKAIN1 RPE65 TSGA10 NEK5 CDHR1 SAMD3 KRT23 NPY5R CLUL1 STMN4 GAREM2 CFAP161 LRRIQ1 GHRH PCDH17 VWA2 RAD21L1 SLC6A17 LRRC18 SEZ6 LRGUK RORB NME8 CACNG4 CNGA3 TRPC4 AKAIN1 UPK1B GABRB3 CDH9 OPN5 TRIM71 POPDC1 CALHM3 NXPH3 CTXN1 OPRM1 GLIS3 GRP XKR7 GMNC GPR149 RGSL1 ITIH6 CYP26C1 TPH2 RSPH3 BTNL2 HAP1 C1QTNF3 RSPH14 SLC18A3 CAPN8 KCNH1 VWA3B SLC7A14 VSTM2A INAVA SNAP25 NIM1K CIMIP5 CFAP99 AVPR2 SHISA6 NOL4 TRPC7 SLC6A8 HTR4 CERKL ADRA1A PYY GPR139 CATIP ANKRD55 ZIC4 SH2D5 CYB561 BRINP2 TAFA2 FAM135B CARTPT PPP1R42 CSRNP3 SGCA ARX PCDH9 DMRTB1 SV2C CFAP100 GALNTL6 DNAH12 AQP4 MYL2 FOXJ1 SCRT1 SLC13A4 BRINP3 NRG1 FOXF2 FGF20 APBB3 KLRG2 GABRA5 HES5 CCNO GNG7 DLX5 CRYBA4 SOX12 CPNE7 DNAH7 SVOP ADCY8 CRHBP TRDN FAM3B PADI2 CACNA2D3 BFSP2 RGS22 PTCHD4 GFRAL NLGN4X NKX6-1 PHF21B NPBWR2 DMRT1 GNRH1 NCKAP5 KIF5A CFAP52 EFCAB11 CFAP47 HMX2 RFLNA GRIN1 OTOR TACR3 HES6 MARCHF11 SAXO2 SPATA17 POU3F2 SPHKAP ELAVL2 GLRB SLIT1 MORN3 MLN TSHR ARC SSC4D LGR6 NRCAM IRX1 KCNF1 DEUP1 ENO4 SCN2A PAK5 RHBDL3 BRS3 MYH7 FAM163B GRID2 TRH FAT3 TSPAN19 SEPTIN3 GAD2 TMEM174 DMC1 RALY CALB2 FAM43B FSTL5 RHO FSD2 KL ERBB4 C17orf67 TRABD2A RIMS3 ZIC3 RNF17 CORIN DNAH8 SLC35F1 IL1RAPL1 GABRB2 B3GAT2 MORN5 KCNK3 SNCA LRRN3 FAM181B OR51E2 PIWIL1 MYO15A AK9 TRIM67 AGBL1 POPDC3 NKX2-1 KCNT1 SLC7A9 CASKIN1 IMPG1 FEZF1 SLC35F3 PLSCR5 FAM181A WNT7A SLC10A4 LIN28B MTCL3 WNT8B CHRNA1 RASEF GPR12 FRMPD4 CFAP107 MYO5B SRRT PENK CFC1B KIAA1549L PCDH10 SCML4 PRLH MDGA1 CSPG5 TENM1 FIBCD1 RNF182 ADCYAP1 RELL2 SCGN OPRK1 CDH7 CAMK2N2 PIWIL2 TMEM179 RHBDL1 CDH12 TRPM2 SIM1 GABRR3 CACNA1B LTK MLLT11 CHST1 KCNIP3 SLC32A1 NOX5 CHRM5 POU3F3 NLGN1 FAM167A FGF22 CGA ADGRG7 CCNA1 TMEM233 CACNG5 APC2 CHRNA2 POMC MTNR1B NMNAT2 PTPRO NPY1R CFAP43 SRRM3 STRA6 RIMS4 RYR2 SLC7A11 SCRT2 MYT1 HS3ST4 GFRA4 DGKB GRIA4 SYT2 OTOF CCKBR CCDC60 EFNA2 SIAH3 RD3 NETO1 H4C1 LINGO2 DNAH1 TMEM196 LRIT1 TRPM6 TAFA5 SCN2B KCNH8 SLC25A48 KCNJ10 PLEKHS1 FAM169A RIT2 CALR3 PLP1 NEU4 ODAD2 TMEM114 VWC2 VIT C3orf18 HEBP2 HMX3 LHCGR SGCZ DGKI GDAP1 C22orf39 FEZF2 OTOP1 HS3ST6 CATSPERE ARHGEF5 RFX8 GAD1 OTP CHRNA3 SP9 GLRA3 ANKFN1 REC114 KCTD4 ABLIM2 BPIFB6 CABP7 PTX3 OTX1 LRFN2 CLRN1 NCAM2 CFAP54 KCNJ3 LMX1B CADM2 STK32B TBR1 NYAP2 SYT1 DRC2 MLPH HSPB2 CNTN2 SBSPON CALCR CACNG2 PPIL6 RGS7 FEV KCNJ6 SIM2 PDYN KCNS1 DMRT2 KREMEN1 UCN3 UPK3A SPOCK1 ADAMTS20 SCN3A NSUN7 FHAD1 ABCA13 LRRC74B ADARB2 PRLHR SSTR5 GALR1 CHST8 GABRA4 CFAP61 CDHR2 CD72 MLNR PLPPR1 SRD5A2 NKX2-2 ASB14 RFX4 MESP1 AJAP1 CALN1 MGAT4C LRRC7 SDR16C5 LOXHD1 SLC6A15 PAX6 FZD10 CNTNAP5 PPEF1 C1QL4 GDPD4 NRIP3 DLGAP1 MYO3A CPNE5 HTR6 GRIA2 WNT7B DRD1 KCNC1 GRID2IP RASL10A LMO3 GPM6A FGF16 SNTG1 SNTG2 ANKRD24 TAL2 ALK GALR2 ST6GALNAC5 FOXG1 SAMD14 ATP8B1 LHX1 NELL1 ELAVL4 MCHR2 SST CDK5R2 CLEC19A MOGAT2 SSTR4 MEIG1 GBE1 SNTN GSX1 EYA1 MC3R TEKT4 TMEM240 GABRE ARRB1 AGBL4 BARHL1 ZNF804B ATCAY GAL3ST1 SLC26A7 TNNI3K KCNK18 KCNK9 MYO16 CSMD3 UNC93A CBLN2 RASAL1 ZNF536 TAC1 SUSD5 HCN1 BPIFB4 CHODL CBX7 GRIP1 ZP2 SLC9A3 SLC24A5 MDGA2 KCNH6 PRDM12 GABRR1 PROKR2 SLC12A3 UNC13A FOXB2 SPTLC3 SLC12A1 MEX3A DIRAS2 ALX4 STX19 SRMS MLC1 C2CD4C CILP2 SLC16A14 ANKRD34C NRXN3 SYT4 GABRG1 HCRTR2 DYTN BEND2 FGF13 GABRA2 SHISA3 MARCHF4 CTXN3 RSPH1 UNCX SPTSSB NPFFR1 NXPH1 AIFM3 BMP3 ISLR2 DSCAM TNR KCNA1 CXCL14 ELFN2 LRRTM2 CRACD NCAN SYN2 ZBBX CCK PCDH7 SORCS3 NKAIN3 TRPC5 PRDM6 GTF2A1L ISL1 PCBP3 SNCB PCYT1B SCN5A NPTX1 CACNA1E GABRG2 MSTN PRUNE2 TRHR ZIC5 STARD10 AMZ1 WNT6 DRC3 HPCA RGS16 CACNA1A HS3ST2 SIX3 FAM124A FOXL2 HEPACAM KCND3 ADAMTS18 LRRTM1 CPA6 CHAT SI C10orf71 IL17D RAG2 KCNG3 TTC6 GPR19 MAP6 TNNI1 HTR5A GNAT2 TMEM74 GPR78 IRX2 PRDM8 ADAM11 DPYSL4 NEXMIF CHRNA7 PFN4 GRIA1 SLC39A12 PHACTR1 FOXB1 NRG3 RBPJL GJD2 GAL ZNF385C C6orf58 GABRA6 SLC17A6 KPNA7 KIF6 SERPINB5 SLC6A11 HAPLN1 GLP1R KCTD8 NPBWR1 RBFOX1 HCN4 PTPRT SPACA1 BRDT CLDN20 NALF1 CNIH3 RIBC2 CLVS2 OTX2 CABP1 GSG1L BPIFB3 PAX2 CACNG3 CLDN19 NMBR LYPD6B MPZ GPR143 SLITRK5 CDH8 C1QL3 TMIE ELOVL4 TDRD9 NR2E1 KCNA7 RAB36 CRH IL17REL PAPPA2 GNG13 KCNH5 SP8 STK31 GRM7 SLC13A3 NMUR2 ASTN1 PHF24 GSG1 TCHH SCRG1 TEX47 TMEM125 CALB1 MTNR1A IAPP IQGAP3 CFAP206 USH1G ZPBP FSIP1 SEZ6L RANBP1 P2RX3 DLX6 FIGNL2 SHC3 PHLDA1 DRD2 PLPPR4 DYDC1 GFAP CLRN2 KCNS2 QRFPR ROBO2 RPP25 OLIG2 CYP19A1 TCERG1L TMEM132C GLRA1 SYNDIG1 ANO4 GJB2 KCNA4 GPR85 COL26A1 GRM8 VGLL2 KHDRBS2 SLC26A1 BICD1 SLC5A5 CHRNA10 CCDC89 EGF KSR2 BPIFB2 NKAIN2 TMEM117 GPR22 SV2B FBXL16 OCA2 IQCJ SLC6A7 JAKMIP3 ST8SIA3 CNMD HCRT NKX6-2 PIANP BICDL1 SLC30A8 GABRA1 MYT1L CDH19 TECTB KIF26B OCM2 NEFM GPRIN1 NPVF WDR17 MEX3D KCNK10 PTPRZ1 TMEM163 ABHD8 GRIK2 CIMAP3 KERA MAFA GABRP PNOC PP2D1 LAMA1 KLHL1 HTR1E CRYBB2 KCNJ11 LRRTM3 CSMD1 SYTL5 DNAH5 EYS CRB1 SOX14 HS3ST5 CCDC39 TTC34 CABYR GRM4 SPINK5

Column: 12864_2019_6384_MOESM6_ESM.xlsx-modulesComposition-gene_name
Caption: the black module was enriched in terms associated with immunological functions (see Additional file **6**)  Additional file 6. List of the KEGG pathways significantly associated with WGCNA’s modules detected using hypothalamic DEG
Genes (2299): SLC66A3 SVOP COX7A2 SPAG1 HMGN1 DHRS4 SMAP1 NRP2 SLC7A14 NUDCD2 NDUFA2 CACNA2D3 DHDDS ABCA3 EEF1AKMT1 FAM185A NSF GTPBP1 CNN3 POLR2I PTGES3L PIGZ UNC5C ADTRP SOBP S100A6 NELL1 GTF2F2 LRP8 SMC1A UCK1 ACOT12 SLC8A1 RBM18 CALR AFG3L2 PPP1R21 ZNHIT3 EPRS1 CD14 BEST3 HS3ST4 CPT2 AP1B1 NFE2L1 QPCT TOR1A JAG2 COLQ ANGPTL4 KIFBP OAF CTIF TMC3 SESN1 FDX1 ACSS1 COPA RBX1 WDR1 SLC24A2 LRTM2 MKRN2OS PSMD2 CLIC4 GRIK3 HIGD2A LCAT MTFMT ATP9A NMNAT2 LMO1 EXOSC8 ALPL TMEM141 KCNH8 GRN TMEFF1 MGAT5B AP2B1 MAN2B2 COL20A1 WDR59 TRIM37 NPTN EIF1AY MPP3 SLC17A6 PCDH17 GABRR2 ATP5MG UBA5 GLIS2 DYNLRB2 ENOX1 NMNAT3 ASPG ELF1 TMOD1 CNTNAP5 GEMIN4 ATP6V0A1 POLE3 SERINC1 UNC93A CD48 PPID IL15 DPP9 MAGI3 DNAJC10 PRPF6 DIXDC1 RASSF7 STXBP5 PTER TAF15 SMOX EIF3E MMP24 ANGPT4 DLG3 NR1H3 LYPLAL1 GFAP MAP3K13 ITPR1 RMP64 DYNC1I1 TMEM174 AGMO LRRC1 MRPS15 INPP5K ERI3 TRAPPC2L FZD3 DYNC1H1 CAMK2D MYO10 ACLY RGN PPP1R3C PFDN2 ZNF639 TIMD4 PTPN5 SELENBP1 TMEM230 SNAP47 FAM117A FBXO7 DPYSL2 ASIC1 CSE1L PPP2R2C CADM1 CDH10 HAUS8 CDC26 MOGAT1 GTF2H5 MID1IP1 IMMP1L MGAT4B CCPG1 PARD6G APBA2 LAPTM4B HNRNPH1 CDK2AP1 POMGNT2 HTR1A DHCR7 OSGIN2 PTDSS1 PRKAB2 MMS19 PTPN6 TMED2 FMOD VTN SORCS3 YBX1 LARGE1 PNRC2 AFAP1L2 ADCY3 SLC6A9 GDAP1L1 COMMD9 SELENOP CORO1C DPM2 SLC25A6 CLPX MSANTD1 HSPA4 C4BPA UQCRB RPL23A RAB34 GTF2A2 TSPO PURA MRPL16 APBB3 LRRTM1 PLAT ATP6V1G3 CCDC83 OLFM1 CA5A CLSTN1 ATP2A2 SCRN1 CARD11 FZD2 SNAPC5 NUDC MT-CO2 STT3B SOST CTR9 RPS29 BID MSI2 DLGAP4 RPL31 RPL36 BLOC1S5 CPN1 MSX1 SYDE2 SLC9A1 CHMP6 RSL1D1 ATIC ADAMTSL2 NELFA DCTD EFTUD2 JAGN1 ASTN1 GLO1 PSD ERICH3 RTN4 LONP1 SNAPC1 DMGDH TUBA1A ARSD ACSL4 NPM1 OPA1 E2F5 XPO7 AP1M1 NSG2 SLC12A7 RPS6KC1 RAB3GAP1 BSG SYNGR1 C6orf120 EPB41L3 SORCS1 SRI ROBO1 PLCXD1 ID1 C5orf63 GLRA1 H1-0 CSK FADD FAU SLCO1A2 NME7 RECQL5 RPS13 NCF4 PREP SMU1 TMEM132D RPS17 TMEM179 EZH1 ETNPPL TOMM7 OCRL DES ALDH3B1 FYB1 UBQLN1 GSTZ1 DHCR24 USP14 ABCA5 ERGIC3 AS3MT NEK7 DUT SI GRTP1 THRAP3 KCNC4 DUSP5 PINK1 RPL30 TRPA1 GPR149 MDGA1 C12orf75 ST8SIA3 KATNB1 MYT1L RHOC MPEG1 KCNAB2 KIAA1549 TBC1D12 APPL2 ENTREP2 FOXRED1 ATG4A MYH10 POFUT3 GPA33 TANK TRAPPC9 SRC COX6A1 UBA52 ZFYVE1 SPRING1 KLHL1 ABAT SLC39A12 AGL SLIT2 PFDN5 LRFN2 SAR1B MFSD6 UQCR10 CCZ1 AUH NF2 EIF5B OAT BTRC HSBP1 BLOC1S2 C1QB KIF3A ME1 FERMT1 SNX19 LACTB2 TMEM14A GNG5 GABRG2 CNTF DTX1 CCDC40 SGSM1 MLH3 RPS7 SLC6A7 RPL8 SNAP91 CFAP36 GALNT1 TMEM50A CDCA4 PHACTR1 THOC7 CTNNB1 ECI2 MAOB PLXNA2 S100A13 ANGPTL1 ADH5 RPS23 TRIAP1 UNKL MIB2 SLC7A4 ZDHHC17 C4orf46 SYT16 GGT1 HCN3 SCAPER HBM PAPSS2 ATG10 MKKS BBIP1 SEMA3D ACAP2 RPL21 TXNDC9 PHF21A PECR RBFOX2 KCNA6 CAMK1G STK11IP CDO1 TVP23B RPSA CDH4 MSRA PHACTR2 COL25A1 RPS28 DNAJC7 RAB11A COA6 CHM CAT ELAPOR1 SLC36A1 RPL29 MRPL43 CHDH RPL12 SPOCK1 PIP5K1C NDUFS5 SCN8A TTLL9 ELAVL1 TMEM150C PTPRM IFT122 TCAIM FABP7 ARHGEF10L CDC42EP4 RPL37A OPCML TRPM2 ATP2B1 SALL2 FAIM2 PAIP2 LSM7 RASSF2 PDK1 ITPKB PDS5B CTSZ SEMA3G SGK3 CNTNAP1 MRPS10 CHGA PLCXD3 QSOX2 NEMF CCDC167 DRAM2 TUBB SERTAD4 FBXL14 ABCF3 CADPS2 SUOX GPBP1L1 BCAS3 ZNF593 MRPL47 ACOX2 VCP PTPRG PTGR1 NMRK2 TLL1 AK9 NECAP2 RAD50 PLXNA4 TMBIM1 MYCBP RASA3 SQLE ZDHHC23 NTNG1 STMN1 RARRES1 ZFHX3 CPPED1 PDGFRL TMEM220 RGS18 COMMD5 P2RY1 DNAH7 NFKBIB SNAPIN CAMK2G SLC9A6 ITPRID2 GSTA4 C1QA OTOF THAP11 SMPDL3A TMEM129 MTOR GAMT RNFT2 CAVIN4 SNX6 RPL9 PCGF6 ABTB3 UBE2J1 OSTF1 NT5C2 SMC3 RAE1 HCN2 SS18L1 GPR34 ALK SUFU SMYD3 IGSF1 HDHD2 USO1 CNBP ATP5PF LARS1 GAREM2 SRPRA SYN2 CREG2 GPHN GTPBP10 THYN1 PROX1 TBCD CENPX PM20D2 NPC2 NEGR1 SPRED1 ALCAM MTCL1 SGSM3 AKTIP GANC PUM1 ATP2B4 UBE2O ALDH9A1 FSTL4 GALM COXFA4 AP3B2 ATG9A MT-ND4 RPL14 NDUFC2 RASSF3 MRPS21 DNM1 RELCH ZNFX1 GABRE HID1 BLTP2 TUBA4B GRHPR EIF2AK3 SULF2 RTCB IMPDH2 ABCC1 CAVIN1 TMEM131 UAP1 TOMM20 RHOA IK PGRMC1 SNRPG SRCIN1 BLOC1S4 RPS27A ADI1 DYNLL1 GCSH LYPLA2 SPARC HSP90AA1 DGAT2 IMMT EIF3H PTPRN2 HMGCR RINT1 PPM1G DGUOK MYBL2 NRDC SKA2 HYOU1 ATP8A2 MOCS2 WRAP73 RTN1 MIX23 TMOD3 TPT1 ACAA1 ATP6V1B2 NEDD1 MATR3 ANKRD9 FBXW4 TLN1 PIN4 NAV3 YWHAH RCL1 TF C1QC PCDH18 AK2 APBB1IP SOCS2 RPS27L TNPO3 PDCD6IP STXBP1 PRKAA2 COMMD2 PPP3R1 SLC60A1 PTPRO GPR78 HMGN5 DERA WWC1 KCNF1 MYH11 KIAA0319 RARRES2 ZDHHC22 NEO1 DBX2 HEXA AGT RPL6 SLC25A33 PCMT1 PDCD6 RFC2 DOP1A TMEM108 ALAS2 DNAJA4 ZNF503 CDK12 SDF4 TARS2 DENND6B USH1C SLC39A6 JAM2 PFKFB2 JMJD7 ELMOD1 NCKAP1 POR DCLK1 ACOT11 ARMC7 RPS25 MED16 C3orf70 VPS18 PSAT1 SDR16C5 NUCLEOLIN DIPK1B PPP2R5A AKR1D1 GFRAL TENM3 FSTL1 RET HOMER3 PGD ATXN10 TRAF7 SEC11A DCTN5 TP53BP1 FADS2 NUDT3 NARS1 RNF13 KPNA1 CITED4 SNRPF NIPSNAP3A NOL11 ENTPD1 SEMA3C SELENOW GRIN3A GSTK1 SHANK2 TSLIG3A SLC6A2 PLCB4 SYT13 PLSCR1 CDH2 GART RPL35 ATP6AP1 SFXN5 OTUD1 AMPD3 LYRM2 CST3 BRSK2 MMD ATP5MF APOOL S100A10 RPS5 BBLN ADAM17 EAF1 GPC4 FMC1 PRXL2C CDC42SE1 IL2RG PLBD2 RAB13 PAFAH2 USB1 ITPA FGF1 ENHO SNRNP48 PDXP ADAM11 CFAP119 ELAPOR2 SOX9 S100A16 ATP5PD RIMBP2 BDH2 HRH3 NDUFA10 SLC6A13 PLEKHF2 MCUB EEF1E1 SLC2A13 CORO2A YPEL2 CLBA1 MYO18A TUBG1 BNIP2 NECAB3 RPL19 OTOP1 GRIA4 ATL1 NDRG1 PICK1 PKIG RAB5C MYORG LHCGR GPI RAC3 SLC39A14 TMEM163 KLF15 GBF1 TXN2 NR1D1 KLF3 IRX2 SLC27A4 NDUFA6 GDI2 GRID1 NUDT2 SLC6A15 C9orf72 FOCAD B3GAT1 NDUFB7 CAMK1D B4GALT6 ASS1 PDE4DIP ENO2 DGCR6 CD180 PAICS HDIP1 MMD2 SIDT1 HEPACAM ACTR1A TRAM1 MPST PODXL2 TMEM132E RPL11 CTNNA1 SLC38A7 RPE AMOT CRB1 SF3B3 PHF5A BTBD2 RPLP0 SELENOH MMP9 SLC13A5 CXCR4 TMSB4X CRIP1 TDRD7 FOLH1 RPS19 MED22 PXDC1 SMIM19 SCAMP5 RWDD4 RAB6A KCNC2 RAP2C ZFP36L1 NCAM1 BCLAF1 RAP1GAP2 RPS2 TBC1D22B RPL27A RPS8 RPL3 ADAP2 ANTKMT RPS3A MB21D2 TUBB3 NDUFA5 NDUFB1 RPL35A HS1BP3 AAK1 STK31 HSD17B11 CDS2 TOP1MT EFHD1 MIF4GD IL17REL ASAP1 LENG8 DSEL C1QTNF4 CNTN5 RAD51AP1 CSNK1E FGFRL1 HARS1 LSM5 MT-ND2 SLC27A1 FKBP8 TP53BP2 NRBP1 C1QTNF5 TFPI2 TUB VILL SSTR1 MED29 TNNC1 TPH1 KCNJ10 CPEB1 ACTL6A CCDC90B HSPA12A TSC22D2 TMEM69 TUBA3E METTL13 ATP5MJ PCYOX1 ATP1A1 CACNG4 CBLN4 SLC12A5 EPHB3 GFI1B QRSL1 SLC44A3 UNC13B TIMM21 HVCN1 NKAIN4 SDHAF2 TACR1 ACVR1B PTCHD3 YAP1 PPP1R1C RAB30 PKIB MPC2 TUBB6 HEY2 CALCOCO2 INPP4B SEMA5A WNT1 RPL5 PPDPF NME2 P2RY13 TMEM63C LBH ADGRG2 OAZ2 RIMKLB YBX3 LPAR5 GBA2 TAL1 GNB5 YWHAG SVBP COA5 KCTD20 MPHOSPH10 TOX3 HSPE1 GLB1L2 CHST8 ACVR2A MYOC TIMM8A ERP29 GPR158 SLU7 VSIR PBLD MRPL34 WASF1 PKM GMPS RELN ARPC1B CKAP5 RPL22 VPS26A LRP11 PCSK2 PRPF8 KEL ELF2 MDGA2 SLCO2B1 CDH9 RPS10 PLA2G6 IFI6 PTPMT1 NRXN3 PRTFDC1 VPS50 CMC2 INPP5B NFATC3 SH3GLB1 WBP11 PIK3R4 GAS6 RPS21 CISD2 CRY1 DCXR CACNA2D2 TMEM259 ATP5ME CNTNAP2 DISP2 ELOA BAG5 WEE1 PAFAH1B2 GGT7 PRNP FYN CROT DDHD2 TMEM38A EDNRA ALG12 NRCAM CMC1 UBXN2A TRIO CYFIP2 CCNYL1 SLC6A17 TNFRSF11B NEFL CNR1 FLII CMPK1 RPL38 DHRS13 KCNJ9 SCRN3 CDH18 SLC35B4 GRM7 RPL26 APOA1 CEP162 MYCBP2 ANO4 HSPA5 SPI1 RPA1 ATOX1 N4BP2L1 EXOC2 CTDSP1 AARS1 CSGALNACT1 FIBCD1 SNU13 RERGL SNX24 COG7 LAPTM5 HEY1 DNASE1L3 MRPS33 GLS G3BP2 FBXL16 SCNN1G MYO7A GRIA3 CENPK PPFIA4 RNF123 WIPF1 VIL1 SYBU TNFRSF21 SYNDIG1L XRCC4 DYM YES1 MEP1B NIPAL3 MUSTN1 SCAMP3 THBS4 DBI TMC5 RYR3 KIF3C ITGA3 HEBP2 PDPK1 SLC39A1 PHGDH VAMP3 SOD3 AP1G1 WHRN MRPS17 MT-ATP6 ACOT4 CYP51A1 RPL39 CDC5L CBR1 MRPL32 SDK1 SDCCAG8 ATP6V1H RBM6 SMIM20 RPL4 IDH3A RRP36 GCHFR PMP22 CTH MRAS STAT1 TPRG1L FASN PRELID3B VPS8 TUBD1 SLC39A3 KCNJ3 DSCAM RANGAP1 PFKL GNS BTBD17 SV2C HAUS2 TPD52L2 ARMH3 ALS2CL ATP5MC1 CCDC82 POT1 TMT1A PDE6G TWF2 TPP2 ATP8B1 DNAJA2 ISYNA1 RALGAPA1 IGFBP4 URM1 TUBA4A S1PR1 COX14 ITM2C SNTB1 MLC1 IQCB1 ETFRF1 SYT17 C11orf24 FTH1 RLBP1 RBBP5 COPS9 SPTBN1 SRL SERBP1 NRG3 NSMCE3 GPM6B SAP18 ACYP2 OPHN1 SCAMP4 ADD3 PPAT MCOLN3 SLC38A3 HAP1 PRDX6 ST8SIA6 VPS35 GPR180 RRP12 MAPK10 MAP7D2 RRAS2 ARHGEF17 PRODH CHD5 EMC8 TWIST2 NLGN4X HIPK2 CMKLR1 STRIP1 ATP6V0D1 DECR1 PSMD1 EMC1 CACNA1H PIGS GRM1 GFRA4 LCP1 KAT7 PNPLA7 UBR7 SNX5 WDR83OS PALB2 SLC29A4 GLDC KAT2A TGFBI SGTA DHX35 LRIG3 ACTR2 PGK1 ALDH6A1 MSH6 TEX47 COL6A3 MRPL14 LTN1 CLSTN3 VPS53 RTN4R CRHR1 CPE ENC1 SPTLC2 ERH RNF20 ABCG4 GHR IWS1 RNF19B PABPC4 CHURC1 CYB561 CSF1R ITFG1 RGS7 RPS12 KANK1 PCBD2 MTSS2 PID1 C2CD2L POLR1D THOP1 RPL15 GTF2H4 RAB20 KIRREL3 SELENOF SH3GL1 THNSL2 PTP4A2 POC1B GPR37L1 PAM BEAN1 DRD3 TMEM131L CRMP1 TCEA3 FAM20B ACYP1 VSNL1 UNC45A TMEM97 SLC6A8 TMEM63B VPS4B ARIH1 SYNPR MT-ND5 SDSL BNIP3 MT-CO3 CHRNA7 TRIM59 ITGA7 KIDINS220 IER3IP1 RPL10A RPL37 PACRG ARPP21 SSTR3 BCKDHA ABCC5 PRPS1 PTPA SLC4A10 LRRC38 FBXW11 TOMM5 COX4I1 FAM234B FBXO22 BCAN CFH RAP1A RPA2 WWP2 LRSAM1 HEATR5B NIFK ZNG1A GNG12 SEC61B UBC IPO9 NRG2 KLC1 KCNH6 STX6 APP FZR1 PDE4B EXOC3 AKT2 PLIN4 MT-ND4L RPL13 AP1S1 CHMP2B KIF3B MAPRE2 LRFN3 NAPEPLD SBDS MXI1 CNTN2 NACC2 CLEC19A TMEM263 FAM43A CLPTM1L ST3GAL3 GRK2 HMBS H2AZ2 DDX1 NEFH PDLIM4 MPHOSPH6 MET TAFA1 ATP6V0C TEAD4 CACNG2 SVIL DENND2A TRHDE FAM181B CIAO2A GDPD5 FCF1 ACAA2 PHB1 ACVR2B IDH2 DNAJC16 OCIAD1 RAB3IL1 CGRRF1 RNASEH2B RPL27 UFM1 IRF1 MIA3 SKIC8 NELL2 SNED1 SLC23A2 FOXRED2 GRAP ACVR1 TM9SF4 SNX29 ANKRD40 RACK1 PPP2R5D CNKSR2 PIGX KICS2 ALDH4A1 MRPL30 NDUFA8 NCKAP1L CD82 CTPS2 SYNJ1 BEGAIN ALDH3A2 PLEK RPLP2 TJP2 PCDH20 KCNN3 SLC2A5 BMP7 NRXN1 COMTD1 SEMA5B LPGAT1 RPS15A CLTC KLHL21 IRX1 TRPC1 SERPINF1 PPIP5K1 PLPP3 HYPK RBP5 PI4KA ZWILCH RPL32 PCSK1 SFRP1 EHMT1 CD74 RPS16 SIVA1 ZEB1 CORIN CMTM3 SYNGR3 P4HTM CTNS LDHA PMEL MCAT EEF1A1 RNF103 SDHD SNRPA1 SLC16A3 MT-ATP8 BIRC2 FBXO38 IGSF3 BDNF CDH12 KGD4 GABRQ ENY2 UBL7 NRG1 SMIM8 NPNT FBXO21 NMI PRICKLE2 BCL2A1 TATDN3 COA3 HADHB UBE4A SLC32A1 ST6GALNAC5 TSPAN15 LMAN2L SPRY2 DDX41 CDCP1 TSC22D1 BDH1 NTRK3 CTNNAL1 GRIK4 STMN2 SKP2 NAXD CIB1 RDM1 PUSL1 ATP23 LARP1B ARHGAP24 TREM2 NUDT5 DHX36 ARPC4 DACH1 EPB41L1 TMEM237 ARF3 SMKR1 KLHL18 TTI1 WBP1 AGBL4 ATP6AP2 CD38 GJA1 NFIX IL34 SFT2D1 IGHMBP2 PAQR8 ADHFE1 LHFPL6 GPS1 SLC4A8 PIGY TAF1A CTSK STT3A PDIA6 SEZ6 HIRA CNTN6 ROGDI OLIG2 DNER TNPO2 ADRA2A SCP2 MOB1A C3AR1 UBL3 AHCYL2 RGMB AP2A2 MRPL23 KPNB1 KATNBL1 ECHDC2 DCBLD2 TBC1D9 ADAMTS15 TUSC3 SUPT3H ACAD9 SYT4 CYTH4 LYN ITGB5 AREG PLA1A MAN2A2 RPL7L1 DDRGK1 TBC1D30 SMO SRRM3 COX6C AR PITPNM1 PIGT RPS15 RPL28 DAB2 FKBP4 OGA NFE2L2 SPHKAP ICMT DCTN1 MTMR8 P2RX5 UNC13A INTS13 SORBS1 CPNE5 CDC27 ADGRL3 GTF3C1 EPDR1 FAXDC2 ACBD5 NMRAL1 LY6E GFPT1 SDK2 NSRP1 SERP1 NETO1 C1GALT1C1 CHST15 WWTR1 KIF5A SYCP3 LY96 PTP4A1 MMP15 DGKK SLC20A1 SDC4 SEZ6L AAMDC SHC2 DBT RAP1GAP GPD2 BACE1 ANKRD24 ST6GAL1 IRAK2 FGL2 ALOX5 CLSTN2 MOG ANO10 CYP4B1 SLIT3 PABPC1 RPS24 UQCRQ MBNL2 HDGFL2 S100A1 NHERF4 ACP3 USP5 TFCP2 DARS1 ABHD3 BRD2 ACTL6B KLHL8 IFTAP SYT1 IL10RB C1orf115 KCND3 SLA TXNDC17 COX17 CAMSAP1 ATP6V1A PGM1 SLC2A3 RIDA B4GALT5 STKLD1 IFNAR2 RAB32 KLHL35 BRINP1 DTD2 MAP2K3 AKR7A2 UBE3A HHATL SLC1A1 CLCN6 FDFT1 DCAF17 DGCR2 IFT172 RFTN2 DMXL2 ZNF706 NCSTN CEBPG MTRES1 SLC25A4 TUBB2B HCLS1 DDO DAGLB PTCH2 BCHE C12orf57 RPL17 GTPBP8 VPS35L RELL2 EPHA7 STK11 GALNT16 SLC18B1 MICU1 HADH STMP1 CA2 EHD3 NEURL1 RPL34 MYOCD DEPP1 THY1 MAP3K15 TOGARAM1 ANK1 PRXL2A ATP5MK XPA TLR4 HSBP1L1 NPTXR ITFG2 RPS20 DDB1 GDF1 FBXW7 FHDC1 NDUFB9 BRINP3 RGS4 CZIB RPS11 CNTFR SMARCA1 EMC6 STK17A NAPG CTTN SHISA3 SH3BGRL DPM1 CCN4 CIAO2B MRPL17 STXBP5L PCNA MGLL MTIF3 RPP25L DUSP3 ELOVL6 SNX25 EIF4EBP1 UQCC6 CD83 MT-ND1 ADPRS MGP STMN3 EIF3M SGIP1 LAPTM4A MAFB POLR2D ECE2 HSPH1 GRM3 AP3D1 AZI2 CLCN7 FKBP14 ENTPD3 NDP XKR7 CEMIP2 SCN2A ATAD1 PMS1 UQCR11 GRIN1 CYB5A TRIM67 ADAM23 DROSHA CNTN4 PPP1R7 GHRH ASPA SYT12 ROMO1 ETFDH CCNH MRPS35 NAA20 AACS SDC2 SSB SERPINE2 TSPAN7 ANXA5 RAB3GAP2 NAPB RPL22L1 NAAA PEX14 PPP2CA ACSBG1 SLC31A1 UBE2F MRPS12 RPS14 ECHS1 GLRX2 TRUB1 ACBD7 RPS26 DPYSL3 TMED5 OLFM2 NKAIN2 NOVA1 NEU4 PACSIN1 DDHD1 STX1A RGS5 COMMD10 SOX21 LSP1 ARPP19 CHPT1 NACA CAMKV CHGB NIPSNAP2 PCOLCE2 SNRPB2 INTS1 NEK1 RPP40 ZFYVE27 NEMP2 MTHFS ORAI2 SEMA6B HAVCR2 RYR2 GCGR MT-ND6 ATP2B2 HK1 COMT CS COPS3 RPL36A FKBP9 KCNC1 MTHFD1L ANKHD1 TPR UQCRH SCG2 MRPL57 IMPA2 RPA3 CDC25A SMYD5 SLC4A3 ABCA7 MAPKAPK2 ABR TAX1BP3 ZMIZ2 TOR4A OAZ1 ECI1 KLHL12 MTMR9 DDC CSNK2A1 DCDC2 LAMTOR3 KCTD12 TOMM6 ZFYVE21 ACTN1 B2M SPTSSA GNGT1 OPTN PRKAR1B PIGR SLC8A3 RAP1GDS1 MFAP2 PHYH HIBADH SLC1A6 SPPL2A GPC5 ZFP36L2 PCDHA2 SIRPB2 ORMDL1 BCKDHB GLUL TTPAL SCN9A SPATS2L EFR3B MEOX2 RUNDC3A SYNDIG1 COTL1 OBI1 ACSL3 ACTR6 CYB5D2 KANK3 SCN3A CASP7 CAVIN3 CCNI MRPL53 GPX1 RILPL1 TMCO1 DUSP7 MSLN RNF141 PLCH1 NHERF1 ARHGAP20 PAFAH1B1 SUPT5H SLITRK1 TBC1D1 ANG KLHL20 GUCY1B1 MAPT CXCL14 ACTG2 CAD NDEL1 LPAR4 NDUFB2 NEK4 PLXNA1 HIBCH COMMD4 NR2F6 OSBPL5 SP1 NR2E1 MFNG MAD1L1 ATP6V1E1 WSCD2 PROCA1 FUNDC1 KIAA0319L TIMM9 RPS6KA2 TMEM255A SLC4A11 PGM2L1 KIAA1549L HMGN3 NMUR2 SLC35D4 HKDC1 GGA3 GATM WDR17 PPIP5K2 TST TNFAIP8 KIFAP3 COX7C SLC45A1 NMBR SEC31A UNC13D OGDH TP73 PSPC1 LRRTM4 CH25H ARMC6 TOMM70 PANK4 CTSS TNFSF4 CACNA1B HUNK ZNF346 NENF AHCY SORD RNF111 RPS3 EIF3K YWHAB TLCD4 MRPL33 WDR47 RASSF5 TMEM59L CMTM7 CNGB1 CNTN3 CYTIP CCND3 CASP1 GPT2 ECH1 RPL7 LHPP C8orf48 SCN11A PIPOX ENDOD1 DHX30 GTF2I GSK3B MRPL21 MT4 HTATSF1 IFT20 MGST1 DZIP1 KCNK10 SLIT1 C11orf58 GNAO1 NSA2 RPS4X MDK MTRFR GAA CBFB RNF130 IARS1 ATP1B1 KCNMB1 CWC15 TBC1D7 SART3 TRAPPC12 WDR83 SULT1E1 FUBP3 ACADL TMF1 JAZF1 ISCU MARCHF3 GLTP TDRKH CLU SEBOX GLUD1 SUCLG2 SANBR CCNG1 TM9SF3 CHCHD3 XBP1 RPL24 ISLR2 CELF5 INIP MT-CYB USP7 GRIA1 PPFIA2 CYB5R2 TFAM HSPA8 KCNJ6 CREG1 SEMA6A ME3 CCDC181 GLG1 PPDPFL GAD2 RASGRF1 PPME1 VPS11 CDH13 SLITRK3 TBX18 ELOVL2 MT-CO1 APOC3 SS18 TYRO3 TAGLN EIF4G1 SF3A1 SNX3 MT3 MRPS18C LPAR1 SOCS4 PLAC9 ELOVL5 RAB31 C11orf52 SLC30A4 PIGG SCN2B SNRNP200 SEC14L1 UBAP2L ETV7 SAFB XRN2 ANKRD26 H2AC19 SLC7A5 DNAJC6 CYFIP1 NDUFS4 NDRG3 CEBPA XRCC2 HSPA2 TACC3 SH3GLB2 HSDL2 C2orf69 MYO5A SARNP MKX LINGO3 OXSM PHF21B GGACT RIC3 PLEKHM2 ELAVL4 GMFB P4HA2 CD274 RAB3A AUTS2 WNT7A ITGB3 UNC119B GOLGA7B ATAD3A HINT1 PLCD1 C1GALT1 VPS45 CALD1 EEF1B2 SWAP70 UQCC5 PSPH LDAH SMIM15 MRPL54 OPRD1 KCNA3 NDUFV3 TPK1 EPHA5 SLC18A2 CHADL ACOT13 NRP1 UBE4B GALNT9 SCN5A SSTR2 TBK1 RPS6 SYT7 MED24 VPS26C PLA2G7 SRP72 SLC38A12 ADGRL2 HSP90B1 L3MBTL2 RXFP1 USP6NL DIPK1A CACNA1E RPL7A FHL5 CKB MADD SLC25A20 METRNL DDX42 TIMM10 HMGCS1 YARS1 RRAGC ACOT7 SCN3B LRFN5 MPP1 TMEM8B MT-ND3 RPL23 ARHGAP15 RGCC EIF4G3 XPO5 PRKCB TADA2A AKAP8L ZFAND6 NTAQ1 VGLL4 SEMA4G AHCYL1 ADAMTS2 SNTA1 SPTAN1 METTL21A COL21A1 HSPA4L TMEM167B MAEA UPK1B PPIL1 RPLP1 GRM8 BHMT ACP1 AK3 POLR2L ACADS PUF60 TOM1L2 CDH22 CUL1 DOCK11 ARL8B PIK3C3 CNN2 BIN2 SLC4A1 CD99L2 DESI1 FAM177A1 C2CD5 KLHDC10 TMEM37 POLR2F EEF1A2 JUP PPP3CC ZMYM3 CANX ABCB6 GNG10 ARMH4 CAMK1 AMPH CADM3 MRGBP RIT1 TRIL CNTNAP4 CARHSP1 ENTPD2 LSAMP SACM1L CD1B H3-3B FGFR3 MAGT1 MTHFD1 OPRL1 NSMCE4A CAMK2A OGDHL MTX2 COA8 SERPINC1 MTARC2 USP19 CDH7 VPS51 FLRT3 TUBGCP6 RGL1 CETN3 ADA RPE65 DEPTOR CTDSPL MCF2L2 KDF1 HGS RIN2 PON2 ATP6V0B OARD1 GALNT14 ACSF2 PTPRN COPG1 SV2B PRSS23 STX7 SF3B1 DPP6 NDST4 NMRK1
